Paper: PMC12135419
Gene lists read by software from the paper's tables and supplementary files (Rummagene). Names were converted to human gene symbols, whatever the organism studied; row order is not kept.

Column: 40478_2025_Article_2020.nxml-Table_2-Antigen
Genes (6): CD68 MBP CSPG4 CD63 HEPH LRP1
